Paper: PMC6874418
Source: Rummagene, which extracts columns of genes from supplementary tables. Genes are given as human symbols even where the study used another organism, and not in the table's order.

Column: elife-46667-supp1.xlsx-Sheet1-Gene
Caption: were normalized using GAPDH mRNA levels as control. The primer sequences are listed in **Supplementary file 1**  List of primers used in this study
Genes (5): GAPDH, HOXB4, HOXA9, HOXA11, HOXB9
